Paper: PMC8792385
Gene lists read by software from the paper's tables and supplementary files (Rummagene). Names were converted to human gene symbols, whatever the organism studied; row order is not kept.

Column: Table_2.docx-0-Gene_name
Caption: Click here for additional data file
Genes (30): UBE2D2, UBE2D1, HK1, ACTB, LDHB, STRN3, VDAC3, ZBTB34, BAD, EZH2, GAB1, PDE4D, HK2, VDAC1, TMEM65, ZBED4, DCBLD2, CEP350, GAPDH, LDHA, GLCCI1, VDAC2, RFX3, HIPK3, BCL2, PKM, BAK1, BAX, PPARGC1B, BID
